Paper: PMC8453223 (part 2 of 3)
Source: Rummagene, which extracts columns of genes from supplementary tables. Genes are given as human symbols even where the study used another organism, and not in the table's order.

Column: mmc5.xlsx-Sheet1-Gene_names
Caption: Supplemental Table S4
Genes (1932): AAAS, ABCB6, ABCB7, ABCC1, ABCD1, ABCD3, ABCF1, ABCF2, ABCF3, ABHD14B, ABLIM1, ACACA, ACAD9, ACADVL, ACAT1, ACLY, ACOT8, ACOT9, ACP2, ACSL3, ACSL4, ACTB, ACTL6A, ACTR1A, ACTR1B, ADAR, ADGRG1, ADNP, ADPGK, ADRM1, AFG3L2, AGK, AGPS, AHCTF1, AHCY, AHNAK, AHNAK2, AIFM1, AIFM2, AIMP1, AIMP2, AK4, AKAP8, AKR1C2, ALCAM, ALDH18A1, ALDH1B1, ALDH3A2, ALDOA, ALG1, ALG12, ALG3, ALG5, ALG8, ALYREF, ANAPC1, ANAPC2, ANAPC7, ANO10, ANXA1, AP2A1, AP2A2, AP2B1, AP2M1, AP2S1, AP3B1, AP3D1, AP3M1, AP3S1, API5, APMAP, APOL2, APOO, APOOL, AQR, ARCN1, ARF4, ARF5, ARF6, ARFGEF1, ARFGEF2, ARGLU1, ARHGAP1, ARHGEF2, ARL1, ARL2, ARL6IP4, ARL6IP5, ARL8B, ARMC6, ARMCX2, ARMCX3, ARPC3, ASCC3, ASPH, ATAD1, ATAD3A, ATAD3B, ATL2, ATL3, ATM, ATP13A1, ATP1A1, ATP1B1, ATP1B3, ATP2A2, ATP2B1, ATP2B4, ATP2C1, ATP5F1A, ATP5F1B, ATP5F1C, ATP5F1D, ATP5IF1, ATP5ME, ATP5MG, ATP5MK, ATP5PB, ATP5PD, ATP5PF, ATP5PO, ATP6V0A1, ATP6V0D1, ATP6V1A, ATP6V1H, ATR, ATRX, ATXN10, AUP1, AURKB, AXL, AZGP1, B2M, B4GALT1, BAG2, BAG3, BASP1, BAX, BAZ1A, BAZ1B, BCAP31, BCLAF1, BCS1L, BLM, BNIP1, BOP1, BPNT2, BPTF, BRAT1, BRD2, BRIX1, BSG, BST2, BTAF1, BTF3, BUB3, BYSL, BZW1, BZW2, C19orf25, C19orf53, C1QBP, C1orf35, C8orf33, CAD, CALD1, CALR, CALU, CAMSAP2, CAND1, CANX, CAP1, CAPNS1, CAPRIN1, CAPZA1, CAPZB, CARMIL1, CARS2, CAV1, CAVIN1, CBX3, CBX5, CBX8, CC2D1A, CCAR2, CCDC137, CCDC47, CCDC51, CCDC86, CCT2, CCT3, CCT4, CCT5, CCT6A, CCT7, CCT8, CD151, CD276, CD2BP2, CD44, CD46, CD47, CD55, CD59, CD63, CD9, CD99, CDC42, CDC5L, CDCA8, CDH2, CDIPT, CDK2, CDK5RAP1, CDK9, CDKAL1, CDKN2A, CDKN2AIP, CEBPZ, CELF1, CEP131, CEP44, CEPT1, CERS2, CFAP54, CFL1, CHCHD3, CHD1, CHD4, CHEK1, CHERP, CHP1, CHST14, CHTOP, CIAO1, CIAO2B, CIP2A, CISD1, CISD2, CKAP4, CKAP5, CKB, CLASP1, CLASP2, CLINT1, CLN6, CLPB, CLPP, CLPTM1, CLPTM1L, CLPX, CLTA, CLTB, CLTC, CLTCL1, CLU, CMSS1, CNGB3, CNIH4, CNN2, CNOT1, CNOT10, CNOT11, CNOT2, CNOT3, CNOT7, CNOT9, CNP, COA3, COBL, COG2, COG4, COG5, COG6, COG7, COL12A1, COLGALT1, COMMD9, COMT, COPA, COPB1, COPB2, COPE, COPG1, COPG2, COPS2, COPS3, COPS4, COPS5, COPS7A, COQ8A, COQ8B, COX15, COX20, COX4I1, COX5A, COX5B, COX6B1, COX6C, COX7A2, COX7A2L, COXFA4, CPS1, CPSF6, CPSF7, CPT1A, CPT2, CRTAP, CS, CSE1L, CSRP1, CST1, CSTF2, CTNNA1, CTNNA2, CTNNAL1, CTNNB1, CTNND1, CTPS1, CTTN, CUL1, CUL2, CUL4A, CUL4B, CXADR, CXCR4, CYB5A, CYB5B, CYB5R1, CYB5R3, CYC1, CYCS, CYP51A1, CYRIB, DAD1, DAG1, DAP3, DARS1, DCAKD, DCD, DCTN1, DCTN2, DDB1, DDOST, DDX1, DDX17, DDX18, DDX20, DDX21, DDX23, DDX24, DDX27, DDX28, DDX31, DDX39A, DDX41, DDX46, DDX47, DDX5, DDX50, DDX51, DDX52, DDX54, DDX55, DDX56, DECR1, DECR2, DEGS1, DEK, DERL1, DHCR7, DHODH, DHRS1, DHRS7, DHRS7B, DHX15, DHX30, DHX37, DHX8, DHX9, DIAPH2, DIAPH3, DIDO1, DIMT1, DIS3, DLD, DLST, DMAC1, DMBT1, DMD, DNAAF5, DNAH10, DNAJA1, DNAJA2, DNAJA3, DNAJB12, DNAJC10, DNAJC11, DNAJC13, DNAJC19, DNAJC7, DNM1L, DNM2, DOCK5, DPM1, DPM3, DPY19L1, DRG1, DSP, DST, DSTN, DTYMK, DYM, DYNC1H1, DYNC1LI1, DYNC1LI2, EARS2, EBNA1BP2, EBP, ECE1, ECH1, ECHS1, ECI2, EDC4, EDF1, EDIL3, EEF1B2, EEF1D, EEF1G, EEF2, EFTUD2, EGFR, EHD1, EHD2, EHD4, EI24, EIF2B1, EIF2B4, EIF2S1, EIF2S2, EIF3A, EIF3B, EIF3D, EIF3E, EIF3F, EIF3G, EIF3I, EIF3J, EIF3K, EIF3L, EIF3M, EIF4A1, EIF4A3, EIF4E, EIF4G1, EIF4G2, EIF5, EIF5B, EIF6, ELAVL1, ELOA, ELOB, ELOC, ELOVL1, ELOVL5, ELP1, EMC1, EMC2, EMC7, EMD, EMG1, ENAH, ENG, ENO1, ENY2, EPB41L1, EPHX1, EPPK1, EPRS1, ERAL1, ERCC2, ERCC3, ERCC6, ERGIC1, ERGIC3, ERH, ERLIN1, ERLIN2, ERMP1, ERP29, ESYT1, ESYT2, ETF1, ETFA, ETFB, EWSR1, EXOC1, EXOC2, EXOC3, EXOC4, EXOC5, EXOC6, EXOC6B, EXOC7, EXOSC10, EXOSC2, EZR, FADS1, FADS2, FADS3, FAF2, FAM120A, FAM162A, FAM3C, FANCD2, FANCD2OS, FANCI, FAR1, FARP1, FASN, FASTKD1, FASTKD2, FASTKD3, FASTKD4, FASTKD5, FAU, FBL, FDFT1, FEN1, FGF2, FHAD1, FIS1, FKBP11, FKBP3, FKBP4, FKBP8, FLII, FLNA, FLNB, FLOT1, FLOT2, FMNL1, FOCAD, FOLR1, FOXK1, FOXRED1, FRG1, FRYL, FSCN1, FTSJ3, FUBP1, FUBP3, FUNDC2, FUS, G3BP1, G3BP2, G6PC3, G6PD, GABARAP, GADD45GIP1, GALNT1, GALNT2, GALNT7, GANAB, GAPDH, GAPVD1, GART, GATAD2B, GBF1, GCLM, GCN1, GDI2, GEMIN4, GEMIN5, GET3, GFPT1, GGCX, GHITM, GIGYF2, GLE1, GLG1, GLIPR2, GLS, GLYR1, GNA13, GNAI1, GNAI2, GNAI3, GNAS, GNB1, GNB2, GNB4, GNG12, GNG5, GNL2, GNL3, GNL3L, GOLGA2, GOLGB1, GOLIM4, GOLPH3, GOLT1B, GOSR1, GOSR2, GPAA1, GPAM, GPAT4, GPATCH4, GPC1, GPD1L, GPD2, GPI, GPS1, GPX8, GRB2, GSTK1, GSTP1, GTF2F2, GTF2I, GTF3C2, GTF3C4, GTPBP4, GTPBP6, GTPBP8, GULP1, H1-10, H1-2, H1-3, H1-4, H1-5, H3-7, H4C1, HACD2, HACD3, HACL2, HADHA, HADHB, HAT1, HAX1, HCCS, HDAC1, HDAC2, HDGF, HDGFL2, HDLBP, HEATR1, HEATR3, HEATR5A, HEATR5B, HECTD4, HELLS, HERC1, HERC2, HIGD1A, HLA-A, HLA-B, HLA-C, HLA-G, HM13, HMGB2, HMGN2, HMMR, HMOX1, HMOX2, HNRNPA0, HNRNPA2B1, HNRNPA3, HNRNPAB, HNRNPC, HNRNPD, HNRNPF, HNRNPH1, HNRNPK, HNRNPM, HNRNPR, HNRNPU, HNRNPUL1, HP, HP1BP3, HS2ST1, HSD17B10, HSD17B11, HSD17B12, HSD17B4, HSDL2, HSP90AA1, HSP90AB1, HSP90B1, HSPA1A, HSPA4, HSPA5, HSPA8, HSPA9, HSPB1, HSPD1, HSPH1, HTATIP2, HTT, HUWE1, IARS1, IARS2, ICMT, IDH3B, IER3IP1, IFITM3, IFT81, IGF2BP3, IGF2R, IK, IKBIP, ILF2, ILF3, ILK, IMMT, IMPDH2, INCENP, INF2, INPPL1, INTS1, INTS10, INTS11, INTS12, INTS13, INTS14, INTS4, INTS5, INTS6, INTS7, INTS8, IPO11, IPO4, IPO5, IPO7, IPO8, IPO9, IQGAP1, IQGAP2, IQGAP3, IRAG2, ITGA11, ITGA3, ITGA5, ITGA6, ITGAV, ITGB1, ITPR1, ITPR2, ITPR3, ITPRIP, JAGN1, JAK1, JCHAIN, JUP, KANK2, KARS1, KCMF1, KCNN4, KDELR1, KDM1A, KDSR, KHDRBS1, KHSRP, KIAA1671, KIAA2013, KIF14, KIF20A, KIF22, KIF23, KIF5B, KIFBP, KLC2, KMT2C, KNOP1, KNTC1, KPNA4, KPNB1, KRAS, KRT18, KRT8, KTN1, L1CAM, L2HGDH, LAMP1, LAMP2, LAMTOR1, LAMTOR5, LARP1, LARS1, LARS2, LAS1L, LBR, LCLAT1, LCN1, LDHA, LDHB, LEMD2, LETM1, LETMD1, LGALS1, LGALS3BP, LIMCH1, LMAN1, LMAN2, LMAN2L, LMF2, LMNA, LMNB1, LMO7, LONP1, LPCAT1, LPCAT2, LPCAT3, LPGAT1, LPL, LRPPRC, LRRC40, LRRC59, LSG1, LSS, LTF, LTN1, LUC7L, LUC7L2, LUC7L3, LYAR, LYZ, M6PR, MACF1, MACROH2A1, MAGED2, MAGT1, MAK16, MAN1B1, MAP2K2, MAP4, MAP7, MAP7D1, MAP7D2, MAPKAP1, MAPRE2, MARCKS, MARCKSL1, MAT2A, MATR3, MAU2, MBOAT7, MCAM, MCM2, MCM3, MCM4, MCM5, MCM6, MCM7, MCU, MCUR1, MDH2, MDN1, MED20, MED23, MED24, MET, METTL15, MFF, MFN1, MFN2, MGST1, MGST2, MGST3, MICU1, MICU2, MIF, MKI67, MKRN3, MLEC, MLH1, MLLT11, MLST8, MMGT1, MMS19, MMS22L, MOGS, MON2, MORF4L2, MPC2, MPDU1, MPRIP, MPV17, MPV17L2, MPZL1, MRE11, MRPL10, MRPL11, MRPL12, MRPL13, MRPL14, MRPL15, MRPL16, MRPL17, MRPL18, MRPL19, MRPL2, MRPL20, MRPL21, MRPL22, MRPL23, MRPL24, MRPL3, MRPL34, MRPL37, MRPL38, MRPL4, MRPL41, MRPL43, MRPL44, MRPL46, MRPL47, MRPL48, MRPL49, MRPL53, MRPL58, MRPS11, MRPS15, MRPS17, MRPS18A, MRPS2, MRPS22, MRPS23, MRPS27, MRPS30, MRPS34, MRPS5, MRPS6, MRPS7, MRTO4, MSH2, MSH6, MSMO1, MSN, MSTO1, MT-ATP6, MT-ATP8, MT-CO2, MT-ND4, MTA2, MTCH1, MTCH2, MTDH, MTFMT, MTG1, MTHFD1, MTHFD1L, MTOR, MTPAP, MTREX, MTX1, MYADM, MYBBP1A, MYCBP, MYCBP2, MYH9, MYL6B, MYO10, MYO19, MYO1B, MYO1C, MYO1E, MYO5A, MYO5C, MYOF, MZT2B, NAA50, NACA, NAMPT, NAP1L1, NAP1L4, NAPA, NAT10, NBAS, NBEAL2, NCAPD2, NCAPD3, NCAPG, NCAPG2, NCAPH, NCAPH2, NCBP1, NCDN, NCEH1, NCLN, NCSTN, NDUFA10, NDUFA13, NDUFA5, NDUFA6, NDUFA7, NDUFA8, NDUFA9, NDUFAF2, NDUFAF4, NDUFB10, NDUFB11, NDUFB3, NDUFB4, NDUFB5, NDUFB6, NDUFB9, NDUFC2, NDUFS1, NDUFS2, NDUFS3, NDUFS5, NDUFS6, NDUFS7, NDUFS8, NDUFV1, NEK7, NELFA, NELFB, NF1, NFS1, NIBAN2, NIFK, NIPBL, NIPSNAP1, NIPSNAP2, NME1, NNT, NOC2L, NOC3L, NOC4L, NOL12, NOL9, NOLC1, NOM1, NONO, NOP14, NOP16, NOP2, NOP53, NOP58, NOP9, NPEPPS, NPM1, NPM3, NPR3, NPY5R, NQO1, NR3C1, NSA2, NSDHL, NSF, NSUN2, NSUN5, NT5C3A, NT5DC2, NTPCR, NUCLEOLIN, NUDC, NUDT16L1, NUDT21, NUMA1, NUP107, NUP133, NUP153, NUP155, NUP160, NUP188, NUP205, NUP210, NUP214, NUP35, NUP62, NUP85, NUP88, NUP93, NUP98, NUSAP1, NXF1, OAS3, OBI1, OCIAD1, OGDH, OPA1, OPRPN, ORC3, ORC4, ORC5, OSBPL8, OSBPL9, OSGEPL1, OSTC, OTULIN, OTULINL, OXA1L, OXCT1, P3H1, P4HA1, P4HB, PA2G4, PABPC4, PAICS, PAM16, PARK7, PARP1, PARVA, PC, PCBP1, PCBP2, PCID2, PCMT1, PCNT, PCYOX1, PDAP1, PDCD10, PDCD5, PDCD6, PDCD6IP, PDE3A, PDHA1, PDHB, PDHX, PDIA3, PDIA4, PDIA6, PDLIM5, PDS5A, PDS5B, PDXDC1, PEF1, PELO, PELP1, PES1, PEX11B, PEX16, PEX3, PFKL, PFKM, PFKP, PFN1, PGAM5, PGK1, PGRMC1, PGRMC2, PHB1, PHB2, PHGDH, PI4KA, PICALM, PIGK, PIGR, PIGS, PIGT, PIGU, PIK3C2A, PIK3R2, PIK3R4, PIP, PITPNB, PKM, PKN3, PKP3, PLA2G4A, PLAA, PLCB4, PLCG1, PLEC, PLGRKT, PLIN3, PLK1, PLOD2, PLP2, PLRG1, PLXDC2, PLXNB2, PMFBP1, PNN, PNPLA6, PNPLA8, PODXL, POLD1, POLDIP3, POLQ, POLR1E, POLR1G, POLR2B, POLR2E, POLRMT, PON2, POR, PPIA, PPIB, PPIH, PPIL4, PPL, PPP1CA, PPP1CB, PPP1CC, PPP2R1A, PPP2R5C, PPT1, PRAF2, PRC1, PRDX1, PRDX2, PRDX3, PRDX4, PRDX5, PRDX6, PREB, PRKAA1, PRKAR2A, PRKCSH, PRKDC, PROCR, PRORP, PRPF19, PRPF3, PRPF31, PRPF4, PRPF40A, PRPF6, PRPF8, PRR4, PRRC2C, PRSS21, PRSS3, PRSS56, PSAP, PSIP1, PSMA1, PSMA2, PSMA3, PSMA4, PSMA5, PSMA6, PSMA7, PSMB1, PSMB2, PSMB5, PSMB6, PSMB7, PSMC1, PSMC2, PSMC3, PSMC4, PSMC5, PSMC6, PSMD1, PSMD10, PSMD11, PSMD12, PSMD13, PSMD14, PSMD2, PSMD3, PSMD4, PSMD5, PSMD6, PSMD7, PSMD8, PSME3, PTBP1, PTCD2, PTCD3, PTDSS1, PTGES, PTGES2, PTGFRN, PTMA, PTPMT1, PTPN1, PTRH2, PUF60, PUM1, PUM2, PUM3, PVR, PXMP2, PYCR1, PYCR2, PYCR3, QPCTL, RAB10, RAB13, RAB14, RAB18, RAB1A, RAB1B, RAB21, RAB27A, RAB31, RAB32, RAB34, RAB35, RAB3GAP1, RAB3GAP2, RAB5A, RAB5B, RAB5C, RAB6A, RAB7A, RAB8A, RABL3, RACGAP1, RACK1, RAD21, RAD23B, RAD50, RAE1, RAI14, RALA, RAN, RANBP1, RANBP2, RANBP6, RANGAP1, RAP1A, RAP1B, RAP1GDS1, RARS1, RARS2, RAVER1, RBBP4, RBBP7, RBM14, RBM17, RBM25, RBM26, RBM27, RBM3, RBM39, RBMX, RBX1, RCC1, RCC2, RDH11, RDH13, RDH14, RDX, REEP4, REEP5, RELCH, RER1, RETSAT, REXO4, RFC1, RFC2, RFC3, RFC4, RFC5, RFT1, RHEB, RHOA, RHOB, RHOC, RHOF, RHOG, RHOT2, RIC8A, RICTOR, RIF1, RMDN3, RMP64, RNF213, RNPS1, RO60, ROMO1, RPL10, RPL10A, RPL11, RPL12, RPL13, RPL14, RPL15, RPL17, RPL18, RPL18A, RPL19, RPL21, RPL22, RPL23, RPL23A, RPL24, RPL26L1, RPL27, RPL27A, RPL28, RPL29, RPL3, RPL30, RPL31, RPL32, RPL34, RPL35, RPL35A, RPL36, RPL36AL, RPL37A, RPL38, RPL4, RPL5, RPL6, RPL7, RPL7A, RPL7L1, RPL8, RPL9, RPLP1, RPLP2, RPN1, RPN2, RPP30, RPRD1A, RPRD1B, RPS11, RPS12, RPS13, RPS14, RPS15, RPS15A, RPS16, RPS17, RPS18, RPS19, RPS19BP1, RPS2, RPS20, RPS21, RPS23, RPS24, RPS25, RPS27, RPS27L, RPS28, RPS29, RPS3, RPS3A, RPS4X, RPS5, RPS6, RPS6KA1, RPS6KA3, RPS6KA4, RPS7, RPS8, RPS9, RPSA, RPUSD3, RRAS, RRBP1, RRM1, RRP1, RRP12, RRP1B, RRP8, RSU1, RTCB, RTF1, RTN3, RTN4, RTRAF, RUVBL1, RUVBL2, S100A10, S100A11, S100A13, S100A16, S100A4, S100A6, SACM1L, SAFB2, SAMD9, SAMHD1, SAMM50, SARNP, SART1, SCAF11, SCAF8, SCAMP3, SCARB1, SCARB2, SCCPDH, SCD, SCFD1, SCFD2, SCGB1D1, SCGB2A1, SCO1, SCO2, SCP2, SCYL1, SDAD1, SDCBP, SDF4, SDHA, SDHB, SEC11A, SEC13, SEC16A, SEC22B, SEC31A, SEC61A1, SEC61B, SEC62, SEC63, SEH1L, SELENOI, SENP1, SENP3, SERBP1, SERINC1, SERPINH1, SETX, SF1, SF3A1, SF3A3, SF3B1, SF3B2, SF3B3, SF3B4, SF3B5, SF3B6, SFPQ, SFXN1, SFXN3, SGPL1, SGPP1, SGTA, SH3BP4, SHMT2, SHROOM3, SIGMAR1, SKIC2, SKIC3, SKIC8, SKP1, SLC16A1, SLC16A3, SLC16A7, SLC1A5, SLC22A3, SLC25A1, SLC25A10, SLC25A11, SLC25A12, SLC25A13, SLC25A17, SLC25A19, SLC25A20, SLC25A22, SLC25A24, SLC25A29, SLC25A3, SLC25A32, SLC25A4, SLC25A40, SLC25A5, SLC25A6, SLC27A2, SLC27A4, SLC2A1, SLC30A1, SLC30A5, SLC30A7, SLC35B2, SLC35E1, SLC35F6, SLC38A5, SLC39A14, SLC39A7, SLC3A2, SLC43A3, SLC67A1, SLC75A1, SLC7A1, SLC7A11, SLC7A5, SLIRP, SLPI, SLTM, SMARCA1, SMARCA2, SMARCA4, SMARCA5, SMARCAD1, SMARCB1, SMARCC1, SMARCE1, SMC1A, SMC2, SMC3, SMC4, SMN1, SMPD4, SMU1, SNAP23, SND1, SNRNP200, SNRNP27, SNRNP40, SNRNP70, SNRPA1, SNRPC, SNRPD1, SNRPD2, SNRPD3, SNRPE, SNRPF, SNTB2, SOAT1, SORCS2, SOS1, SPCS1, SPCS2, SPCS3, SPECC1, SPNS1, SPTBN1, SPTBN5, SPTLC1, SQOR, SQSTM1, SREBF1, SRI, SRP14, SRP19, SRP54, SRP68, SRP72, SRP9, SRPRA, SRPRB, SRRM1, SRRM2, SRRT, SRSF1, SRSF11, SRSF2, SRSF3, SRSF5, SRSF6, SRSF7, SSBP1, SSR1, SSR3, SSR4, SSRP1, STAG2, STARD9, STAT1, STAT3, STEAP3, STIP1, STK31, STMN2, STOM, STOML2, STRAP, STT3A, STT3B, STX12, STX18, STX5, STX7, SUB1, SUGP2, SUMO1, SUN2, SUPT16H, SURF1, SURF4, SURF6, SYMPK, SYNCRIP, SYNE2, SYNJ2BP, SYPL1, TACSTD2, TAGLN, TAGLN2, TAMM41, TANC1, TAOK2, TAP1, TAP2, TAPBP, TARBP1, TARDBP, TARS1, TARS2, TASOR, TBC1D10B, TBC1D2, TBC1D4, TBC1D5, TBCD, TBL2, TBL3, TCEA1, TCERG1, TCOF1, TCP1, TECR, TELO2, TEX10, TFAM, TFB1M, TFB2M, TFRC, TGFBI, THEM6, THOC2, THRAP3, THY1, TIMM13, TIMM21, TIMM29, TIMM44, TIMM50, TIMM8A, TIMM9, TKT, TLN1, TM9SF2, TM9SF3, TM9SF4, TMA7, TMCO1, TMED1, TMED10, TMED2, TMED4, TMED7, TMED9, TMEM106B, TMEM109, TMEM11, TMEM126A, TMEM14C, TMEM161B, TMEM165, TMEM201, TMEM205, TMEM214, TMEM223, TMEM245, TMEM33, TMEM43, TMEM70, TMEM87A, TMEM9, TMPO, TMSB4X, TMT1A, TMTC3, TMX1, TMX2, TMX3, TNPO1, TNPO3, TNS4, TOMM20, TOMM22, TOMM34, TOMM40, TOMM70, TOP1, TOP2A, TOR1AIP1, TOR1AIP2, TOR4A, TPD52L2, TPI1, TPM1, TPM2, TPM4, TPP1, TPR, TPX2, TRA2B, TRABD, TRAF7, TRAM1, TRAP1, TRIM16, TRIM28, TRIO, TRIP12, TRIP13, TRMT10C, TRMT112, TRRAP, TSLIG3A, TSPO, TSR1, TTC1, TTC27, TTC9C, TTI1, TTI2, TTN, TUBA1B, TUBA1C, TUBA4A, TUBB, TUBB3, TUBB4B, TUBB6, TUBB8, TUBGCP2, TUBGCP3, TUBGCP4, TUFM, TUSC3, TUT7, TXLNA, TXN, TXNDC5, U2AF1, U2AF2, U2SURP, UBA1, UBAC2, UBAP2L, UBE2G2, UBE2I, UBE3C, UBE4A, UBIAD1, UBQLN1, UBQLN2, UBR4, UBTF, UCHL5, UCK2, UFL1, UGT8, UMPS, UNC13D, UNC45A, UPF3B, UQCR10, UQCRB, UQCRC1, UQCRC2, UQCRH, UQCRQ, URB1, URB2, USE1, USO1, USP24, USP3, USP34, USP39, USP9X, UTP14A, UTP20, UTP6, VAC14, VAMP3, VAMP7, VAMP8, VAPA, VAPB, VARS1, VASP, VAT1, VAV2, VCL, VCP, VDAC1, VDAC2, VDAC3, VIM, VKORC1, VKORC1L1, VMA21, VMP1, VPS13D, VPS16, VPS26C, VPS33A, VPS33B, VPS35L, VPS50, VPS51, VPS52, VPS53, VWA8, WAPL, WASHC5, WDR13, WDR18, WDR87, WLS, WNT5A, XAB2, XIRP2, XPO1, XPO4, XPO5, XPO6, XPO7, XPOT, XRCC5, XRCC6, XRN2, YARS1, YBX1, YIF1A, YIF1B, YIPF4, YIPF5, YME1L1, YWHAB, YWHAE, YWHAG, YWHAQ, YWHAZ, ZC3H18, ZC3HAV1, ZFC3H1, ZFPL1, ZMPSTE24, ZNF207, ZNF512, ZNF622, ZRANB2, ZW10, ZWILCH, ZZEF1

Column: mmc9.xlsx-TableS5-Gene_names
Caption: Supplemental Table S8
Genes (1283): AAAS, ABCB6, ABCB7, ABCC1, ABCD1, ABCD3, ABCF2, ACAA2, ACACA, ACAD9, ACADM, ACADVL, ACAT1, ACLY, ACOT9, ACP2, ACSL3, ACSL4, ACTB, ACTL6A, ACTN1, ACTN4, ACTR1A, ACTR3, ADAR, ADGRG1, ADRM1, AFG3L2, AGK, AGPS, AHCY, AHNAK, AHNAK2, AHSA1, AIFM1, AIMP1, AIMP2, AK2, AK4, AKR1C2, AKR1C3, ALCAM, ALDH18A1, ALDH1B1, ALDH3A2, ALDH7A1, ALDOA, ALG1, ALG5, ALYREF, ANAPC7, ANP32A, ANXA1, ANXA3, ANXA5, ANXA6, AP2B1, AP2M1, AP3B1, AP3D1, API5, APMAP, APOOL, ARCN1, ARF4, ARF5, ARF6, ARFGEF2, ARL1, ARL2, ARL6IP5, ARL8B, ARMC6, ARMCX3, ARPC3, ASPH, ATAD3A, ATAD3B, ATIC, ATL3, ATP1A1, ATP1B1, ATP1B3, ATP2A2, ATP5F1A, ATP5F1B, ATP5F1C, ATP5IF1, ATP5ME, ATP5MG, ATP5MK, ATP5PB, ATP5PD, ATP5PF, ATP5PO, ATP6V0D1, ATP6V1A, ATP6V1H, ATR, ATXN10, AUP1, AURKA, AXL, B2M, B4GALT1, BAG2, BAG3, BANF1, BASP1, BAX, BAZ1B, BCAP31, BCLAF1, BRAT1, BSG, BST2, BTAF1, BTF3, BUB3, BZW1, BZW2, C19orf53, C1QBP, CACYBP, CAD, CALD1, CALR, CALU, CAND1, CANX, CAP1, CAPRIN1, CAPZA1, CAPZB, CAST, CAV1, CAVIN1, CBX3, CCAR2, CCDC137, CCDC47, CCDC86, CCT2, CCT3, CCT4, CCT5, CCT6A, CCT7, CCT8, CD2BP2, CD44, CD55, CD59, CD9, CDC42, CDC5L, CDIPT, CDK1, CDK2, CDKN2A, CDKN2AIP, CEBPZ, CELF1, CERS2, CFL1, CHCHD3, CHD4, CHTOP, CIP2A, CISD1, CISD2, CKAP4, CKAP5, CKB, CLASP1, CLASP2, CLINT1, CLN6, CLPP, CLPTM1, CLPTM1L, CLPX, CLTA, CLTC, CLU, CMSS1, CNN2, CNOT1, CNP, COG5, COG7, COMT, COPA, COPB1, COPB2, COPE, COPG1, COPG2, COPS2, COPS3, COPS4, COPS5, COPS7A, COX15, COX20, COX4I1, COX5A, COX5B, COXFA4, CPS1, CPSF6, CPT1A, CRTAP, CS, CSDE1, CSE1L, CSRP1, CSTF2, CTNNA1, CTNNB1, CTNND1, CTPS1, CTTN, CUL2, CUL4A, CUL4B, CYB5A, CYB5B, CYB5R3, CYC1, CYCS, CYP51A1, CYRIB, DAB2, DAD1, DAP3, DARS1, DAZAP1, DCD, DCTN2, DDB1, DDOST, DDX1, DDX17, DDX19A, DDX23, DDX24, DDX31, DDX39A, DDX46, DDX5, DDX56, DECR1, DEGS1, DEK, DHCR7, DHX15, DHX30, DHX37, DHX9, DIAPH3, DIMT1, DLAT, DLD, DLST, DNAAF5, DNAJA1, DNAJA2, DNAJA3, DNAJB1, DNAJB11, DNAJC13, DNAJC15, DNAJC7, DNM1L, DNM2, DPM1, DPY19L1, DPYSL2, DRG1, DSTN, DTYMK, DUT, DYNC1H1, DYNC1LI1, EARS2, EBP, ECE1, ECH1, ECHS1, ECI2, EDC4, EDIL3, EEF1B2, EEF1D, EEF1G, EEF2, EFTUD2, EHD1, EHD2, EHD4, EIF2B4, EIF2S1, EIF2S2, EIF3A, EIF3B, EIF3D, EIF3E, EIF3F, EIF3G, EIF3I, EIF3J, EIF3L, EIF4B, EIF4E, EIF4G1, EIF4G2, EIF4H, EIF5, ELAVL1, ELOB, ELOC, ELP1, EMC1, EMC2, EMD, ENAH, ENO1, EPHX1, EPPK1, EPRS1, ERAL1, ERGIC1, ERGIC2, ERGIC3, ERH, ERLIN1, ERLIN2, ERP29, ESYT1, ESYT2, ETF1, ETFA, ETFB, EWSR1, EXOC1, EXOC2, EXOC3, EXOC4, EXOC5, EXOC6B, EXOC7, EXOSC10, EZR, FADS1, FADS2, FAF2, FAM120A, FAM162A, FANCD2, FANCI, FAR1, FARP1, FARSB, FASN, FASTKD2, FASTKD4, FAU, FDFT1, FECH, FEN1, FERMT2, FH, FIS1, FKBP10, FKBP11, FKBP4, FKBP8, FLII, FLNA, FLNB, FLOT1, FLOT2, FMNL1, FOLR1, FSCN1, FUBP1, FUBP3, FUS, G3BP1, G6PD, GADD45GIP1, GALNT1, GALNT2, GALNT7, GANAB, GAPDH, GAPVD1, GART, GATAD2B, GBF1, GCLM, GCN1, GDI2, GEMIN4, GEMIN5, GFPT1, GIGYF2, GLS, GLYR1, GNAI2, GNAI3, GNB1, GNB2, GNG12, GNL3, GNL3L, GOLGA2, GOLIM4, GOLPH3, GPAA1, GPD2, GPI, GPS1, GPX8, GRB2, GRPEL1, GSTK1, GSTP1, GTF2I, GTPBP4, H1-2, H1-5, H4C1, HACD3, HACL2, HADHA, HADHB, HAT1, HCCS, HDAC1, HDGF, HEATR1, HEATR3, HELLS, HINT1, HLA-A, HLA-B, HM13, HMGA1, HMGB2, HMGN2, HMOX1, HMOX2, HNRNPA0, HNRNPA2B1, HNRNPA3, HNRNPAB, HNRNPC, HNRNPD, HNRNPDL, HNRNPF, HNRNPH1, HNRNPH3, HNRNPK, HNRNPL, HNRNPM, HNRNPU, HP1BP3, HS2ST1, HSD17B10, HSD17B11, HSD17B12, HSD17B4, HSDL2, HSP90AA1, HSP90AB1, HSP90B1, HSPA4, HSPA5, HSPA8, HSPA9, HSPB1, HSPD1, HSPE1, HSPH1, HTATIP2, HUWE1, HYOU1, IARS1, IARS2, ICMT, IDH3A, IDH3B, IGF2BP3, IGF2R, IK, IKBIP, ILF2, ILF3, ILK, IMMT, IMPDH2, INF2, INTS1, IPO11, IPO4, IPO5, IPO7, IPO8, IPO9, IQGAP1, IQGAP2, IST1, ITGA11, ITGA3, ITGAV, ITGB1, ITPR1, ITPR3, JPT1, JUP, KARS1, KCTD12, KHSRP, KIF20A, KIF22, KIF5B, KPNA2, KPNB1, KRT18, KRT2, KTN1, KYNU, L1CAM, LAMP1, LAMP2, LAMTOR1, LAMTOR3, LARP1, LARS1, LARS2, LAS1L, LBR, LDHA, LDHB, LETM1, LGALS1, LMAN1, LMAN2, LMF2, LMNA, LMNB1, LMO7, LONP1, LPCAT1, LPGAT1, LPL, LRPPRC, LRRC59, LSS, LUC7L2, MACROH2A1, MAGED2, MAGT1, MAP1B, MAP2K2, MAP4, MAP7, MAP7D1, MAPRE1, MAPRE2, MARCKS, MAT2A, MATR3, MBOAT7, MCAM, MCM2, MCM3, MCM4, MCM5, MCM6, MCM7, MCU, MDH1, MDH2, MDN1, MFF, MFN2, MGST1, MLST8, MMS19, MOGS, MON2, MPC2, MPZL1, MRPL11, MRPL15, MRPL16, MRPL17, MRPL21, MRPL22, MRPL3, MRPL37, MRPL38, MRPL4, MRPL41, MRPL44, MRPL46, MRPL49, MRPL53, MRPS17, MRPS18A, MRPS2, MRPS22, MRPS23, MRPS27, MRPS34, MRPS7, MRPS9, MRTO4, MSH2, MSH6, MSN, MT-CO2, MTA2, MTCH1, MTCH2, MTDH, MTG1, MTHFD1, MTHFD1L, MTOR, MTPAP, MTREX, MTX1, MYBBP1A, MYH9, MYL6, MYL9, MYO1B, MYO1C, MYO1E, MYOF, NAMPT, NAP1L1, NAP1L4, NAPA, NARS1, NASP, NAT14, NCAPD2, NCAPD3, NCAPG, NCAPG2, NCAPH, NCBP1, NCEH1, NCLN, NCSTN, NDC1, NDUFA5, NDUFA6, NDUFA8, NDUFA9, NDUFAF2, NDUFB10, NDUFB11, NDUFB3, NDUFB4, NDUFB5, NDUFS1, NDUFS3, NDUFS8, NEK7, NELFA, NELFB, NHERF1, NIBAN2, NIPBL, NIPSNAP1, NNT, NOC2L, NOC3L, NOC4L, NOL9, NONO, NOP14, NOP9, NPM1, NPR3, NQO1, NR3C1, NSDHL, NSF, NSUN2, NT5DC2, NUCB1, NUCLEOLIN, NUDC, NUMA1, NUP153, NUP155, NUP188, NUP205, NUP210, NUP214, NUP93, OAT, OCIAD1, OGDH, OPA1, ORC3, ORC4, ORC5, OTULIN, OXA1L, OXCT1, P4HB, PA2G4, PABPC1, PABPC4, PABPN1, PAICS, PALLD, PAM16, PARK7, PARP1, PARVA, PC, PCBP1, PCID2, PCNA, PCYOX1, PDAP1, PDCD10, PDCD6, PDCD6IP, PDE3A, PDHA1, PDHB, PDIA3, PDIA4, PDIA6, PDLIM5, PDLIM7, PDS5A, PDS5B, PDXDC1, PELP1, PES1, PEX3, PFDN6, PFKM, PFKP, PFN1, PGAM1, PGAM5, PGD, PGK1, PGRMC1, PGRMC2, PHB1, PHB2, PHGDH, PIGK, PIGS, PIGT, PKM, PLA2G4A, PLAA, PLIN3, PLOD1, PLS3, PLXNB2, PNN, PNPLA6, PODXL, POLD1, POLDIP3, POLR2B, POLRMT, PON2, POR, PPIA, PPIB, PPP1CB, PPP2R1A, PPP2R5C, PPP2R5E, PRDX1, PRDX2, PRDX3, PRDX4, PRDX5, PRDX6, PRKAA1, PRKACB, PRKAR1A, PRKAR2A, PRKCSH, PRKDC, PRMT1, PRORP, PRPF19, PRPF3, PRPF31, PRPF4, PRPF6, PRPF8, PRPSAP1, PRRC2C, PSAP, PSIP1, PSMA1, PSMA2, PSMA3, PSMA4, PSMA5, PSMA6, PSMA7, PSMB1, PSMB4, PSMB5, PSMC1, PSMC2, PSMC3, PSMC4, PSMC5, PSMC6, PSMD1, PSMD11, PSMD12, PSMD13, PSMD14, PSMD2, PSMD3, PSMD4, PSMD6, PSMD7, PSMD8, PSME1, PSME3, PTBP1, PTCD3, PTDSS1, PTGES2, PTGFRN, PTMA, PTPMT1, PTPN1, PTRH2, PUF60, PUM1, PUM3, PVR, PYCR1, PYCR2, RAB10, RAB14, RAB18, RAB1A, RAB1B, RAB32, RAB34, RAB35, RAB3GAP2, RAB5A, RAB5B, RAB5C, RAB6A, RAB7A, RAB8A, RABL3, RAC1, RACGAP1, RACK1, RAD21, RAD23B, RAD50, RALA, RALY, RAN, RANBP1, RANBP2, RANGAP1, RAP1B, RAP2C, RARS1, RAVER1, RBBP4, RBBP7, RBM14, RBM27, RBM39, RBX1, RCC1, RCN1, RCN2, RDH11, REEP4, REEP5, RER1, RETSAT, RFC1, RFC2, RFC3, RFC4, RFC5, RHEB, RHOA, RHOB, RHOC, RHOG, RHOT2, RIC8A, RIF1, RMDN3, RNF213, RNPS1, RO60, RPL10, RPL10A, RPL11, RPL12, RPL13, RPL14, RPL15, RPL17, RPL18, RPL18A, RPL19, RPL21, RPL22, RPL23, RPL23A, RPL24, RPL27, RPL27A, RPL28, RPL29, RPL3, RPL30, RPL31, RPL32, RPL35, RPL35A, RPL36, RPL36A, RPL37A, RPL38, RPL4, RPL5, RPL6, RPL7, RPL7A, RPL8, RPL9, RPLP2, RPN1, RPN2, RPRD2, RPS10, RPS11, RPS12, RPS13, RPS14, RPS15, RPS15A, RPS16, RPS18, RPS19, RPS2, RPS20, RPS21, RPS23, RPS24, RPS27, RPS27L, RPS28, RPS29, RPS3, RPS3A, RPS4X, RPS5, RPS6, RPS7, RPS8, RPS9, RPSA, RRBP1, RRM1, RRP1, RRP12, RRP1B, RTCB, RTN3, RTN4, RTRAF, RUFY1, RUVBL1, RUVBL2, S100A10, S100A11, S100A13, S100A16, S100A4, S100A6, SACM1L, SARNP, SCAMP3, SCARB1, SCARB2, SCCPDH, SCD, SCO1, SCP2, SCYL1, SDAD1, SDF4, SDHA, SDHB, SEC13, SEC22B, SEC31A, SEC61A1, SEC61B, SEC62, SEC63, SENP3, SERBP1, SERPINB5, SERPINH1, SET, SF1, SF3A1, SF3A2, SF3A3, SF3B1, SF3B2, SF3B3, SF3B5, SF3B6, SFPQ, SFXN1, SFXN3, SGPL1, SH3BP4, SHMT2, SIGMAR1, SKIC2, SKIC3, SKP1, SLC16A1, SLC16A3, SLC1A5, SLC25A1, SLC25A10, SLC25A11, SLC25A12, SLC25A13, SLC25A22, SLC25A24, SLC25A3, SLC25A5, SLC25A6, SLC27A4, SLC2A1, SLC30A1, SLC35B2, SLC39A14, SLC3A2, SLC43A3, SLC7A1, SLC7A11, SLC7A5, SLIRP, SLTM, SMARCA4, SMARCA5, SMARCC1, SMARCE1, SMC1A, SMC2, SMC3, SMC4, SMPD4, SMU1, SND1, SNRNP200, SNRNP70, SNRPA1, SNRPD1, SNRPD2, SNRPD3, SNX1, SPCS2, SPNS1, SPTLC1, SQSTM1, SRP14, SRP54, SRP68, SRP72, SRP9, SRPRA, SRPRB, SRRM2, SRRT, SRSF11, SRSF2, SRSF3, SSBP1, SSR4, STAG2, STAT1, STAT3, STIP1, STMN1, STOM, STOML2, STRAP, STT3A, STT3B, STX5, SUB1, SUCLG2, SUGP2, SUN2, SURF6, SYMPK, SYNCRIP, TAGLN, TAGLN2, TALDO1, TAP2, TAPBP, TARDBP, TARS1, TBC1D10B, TBCD, TBL2, TCEA1, TCOF1, TCP1, TECR, TELO2, TEX10, TFAM, TFB1M, TFB2M, TFRC, THRAP3, TIMM13, TIMM21, TIMM44, TIMM50, TIMM9, TKT, TLN1, TM9SF2, TM9SF3, TM9SF4, TMCO1, TMED10, TMED2, TMED4, TMED7, TMED9, TMEM165, TMEM214, TMEM33, TMEM43, TMPO, TMSB4X, TMTC3, TMX1, TMX2, TMX3, TNPO1, TNPO3, TOMM20, TOMM70, TOR1AIP1, TOR1AIP2, TPD52, TPD52L2, TPI1, TPM1, TPM4, TPR, TPT1, TRAP1, TRIM28, TRIP12, TRIP13, TRMT10C, TRMT112, TRRAP, TTC1, TTC9C, TTI1, TUBA1B, TUBA1C, TUBA4A, TUBB, TUBB4B, TUBB6, TUBB8, TUBGCP2, TUBGCP3, TUBGCP4, TUFM, TXN, TXNDC5, TXNRD1, U2AF1, U2AF2, UBA1, UBA2, UBAC2, UBAP2L, UBE2G2, UBE2I, UBE3C, UBQLN1, UBR4, UCHL5, UCK2, UFL1, UGDH, UGT8, UMPS, UNC13D, UNC45A, UQCRB, UQCRC1, UQCRC2, UQCRH, UQCRQ, USO1, USP9X, UTP14A, UTP20, VAC14, VAMP3, VAMP7, VAPA, VAPB, VARS1, VASP, VAT1, VCL, VCP, VDAC1, VDAC2, VIM, VPS35, VWA8, WDR1, WLS, XPO1, XPO5, XPO6, XPO7, XPOT, XRCC5, XRCC6, XRN2, YARS1, YBX1, YBX3, YIPF3, YME1L1, YWHAB, YWHAE, YWHAG, YWHAQ, YWHAZ, ZC3HAV1, ZMPSTE24, ZW10, ZYX
